Paper: PMC8015313
Gene lists read by software from the paper's tables and supplementary files (Rummagene). Names were converted to human gene symbols, whatever the organism studied; row order is not kept.

Column: mmc1.docx-0-Antibody
Caption: age of death in the mid-60s. Deaths occurred over every decade of adult life: **1**  Supplementary materials
Genes (5): CD163, CD34, CD4, ITGB3, CD8A
